Paper: PMC7699612
Source: Rummagene, which extracts columns of genes from supplementary tables. Genes are given as human symbols even where the study used another organism, and not in the table's order.

Column: plants-09-01610.nxml--Gene_Name
Caption: SuperScript™III Reverse Transcriptase (Invitrogen, Waltham, MA, USA). Real time primer details were noted in **Table 3**  Real time PCR primer detailsMMP-9TRAPOCNOPNCath-KCath-BBMP-2GAPDH
Genes (5): BGLAP GAPDH MMP9 SPP1 TRAP
